Gene lists read by software from the paper's tables and supplementary files (Rummagene). Names were converted to human gene symbols, whatever the organism studied; row order is not kept.

Genes (12): PAK3, TNK2, LATS1, RPS6KA2, MTOR, PIK3CA, MAP2K1, PRKACA, TTK, PAK1, PRKACB, MINK1
Column: pcbi.1010459.s001.pdf-0-Kinase
Caption: partitions we obtain are robust (e.g., to different repetitions of the consensus procedure), see **S1 Appendix**  Partition and community robustness.(PDF)  Click here for additional data file

Genes (11): PLK1, PDGFRB, PRKCI, CSNK1E, STK3, RPS6KB1, YES1, PIK3CB, PAK4, STK4, MAP3K1
Column: pcbi.1010459.s001.pdf-0-Kinase_1
Caption: partitions we obtain are robust (e.g., to different repetitions of the consensus procedure), see **S1 Appendix**  Partition and community robustness.(PDF)  Click here for additional data file

Genes (8): LATS1, MTOR, PIK3CA, PAK3, PRKACA, PAK1, TTK, CIT
Column: pcbi.1010459.s001.pdf-1-Kinase
Caption: partitions we obtain are robust (e.g., to different repetitions of the consensus procedure), see **S1 Appendix**  Partition and community robustness.(PDF)  Click here for additional data file

Genes (10): MAP3K1, ABL1, TNK2, SRPK1, MAPKAPK2, MINK1, PAK4, PRKACB, PLK1, YES1
Column: pcbi.1010459.s001.pdf-1-Kinase_1
Caption: partitions we obtain are robust (e.g., to different repetitions of the consensus procedure), see **S1 Appendix**  Partition and community robustness.(PDF)  Click here for additional data file

Genes (10): MAP4K5, RPS6KB1, PIK3CB, RPS6KA2, CSNK1E, MAP2K1, MAPK14, PDGFRB, STK3, PRKCI
Column: pcbi.1010459.s001.pdf-1-Kinase_2
Caption: partitions we obtain are robust (e.g., to different repetitions of the consensus procedure), see **S1 Appendix**  Partition and community robustness.(PDF)  Click here for additional data file

Genes (11): MINK1, MTOR, ABL1, TTK, PIK3CA, PAK3, LATS1, SRPK1, PRKACA, CIT, PIK3CB
Column: pcbi.1010459.s001.pdf-2-Kinase
Caption: partitions we obtain are robust (e.g., to different repetitions of the consensus procedure), see **S1 Appendix**  Partition and community robustness.(PDF)  Click here for additional data file

Genes (12): MAP4K5, MAPKAPK2, PLK1, CSNK1E, RPS6KB1, TNK2, MAPK14, PAK1, CDK2, PRKCI, MAP3K1, PRKACB
Column: pcbi.1010459.s001.pdf-2-Kinase_1
Caption: partitions we obtain are robust (e.g., to different repetitions of the consensus procedure), see **S1 Appendix**  Partition and community robustness.(PDF)  Click here for additional data file

Genes (6): CDK9, PDGFRB, TNK2, PRKCI, ARAF, MAP2K1
Column: pcbi.1010459.s001.pdf-3-Kinase
Caption: partitions we obtain are robust (e.g., to different repetitions of the consensus procedure), see **S1 Appendix**  Partition and community robustness.(PDF)  Click here for additional data file

Genes (19): PRKACA, PRKACB, CSNK1E, PLK1, PAK3, MTOR, PRKCI, MINK1, PAK1, MAP3K1, TTK, PDGFRB, MAP2K1, PIK3CA, PIK3CB, TNK2, RPS6KA2, RPS6KB1, LATS1
Column: pcbi.1010459.s002.pdf-0-YES1; pcbi.1010459.s002.pdf-0-YES1_1; pcbi.1010459.s002.pdf-0-YES1_2
Caption: in Fig 2B, four of which we attribute to MAP2K1 signalling (further discussed in **S2 Appendix**)  Analysis of kinase communities with strong links to MAP2K1 and MAPK1/3 and kinase communities with strong links to PIK3CA/AKT/mTOR signalling in ER+ breast cancer cells treated with rapamycin and oestrogen.(PDF)  Click here for additional data file

Paper: PMC10325051
